Source: Rummagene, which extracts columns of genes from supplementary tables. Genes are given as human symbols even where the study used another organism, and not in the table's order.

Genes (5): SLC2A3, SLC2A1, SLC2A2, SLC2A5, SLC5A1
Column: vetsci-12-00884.nxml-Table_1-Antigen_1

Paper: PMC12474331
